Paper: PMC7644849
Gene lists read by software from the paper's tables and supplementary files (Rummagene). Names were converted to human gene symbols, whatever the organism studied; row order is not kept.

Column: Data_Sheet_1.docx-2-Gene_name
Caption: high probability prediction of a SMAD2/3 binding site in the promoter region of PEX11β (**Supplementary Table 6**)  Predicted SMAD2/3 binding sites in peroxisomal gene promoters. Start and end position expressed in relation to 10 kb region upstream of the transcription start site. Binding efficiency calculated from the SMAD2/3 JASPAR position-weight matrix consensus sequence (ID MA0513.1)  Click here for additional data file
Genes (22): ABCD1 ABCD3 ACAA1 AGPS CRAT CROT EHHADH FAR1 GNPAT PEX1 PEX10 PEX12 PEX13 PEX14 PEX16 PEX19 PEX2 PEX26 PEX3 PEX5 PEX6 SLC25A17
